Paper: PMC10359576
Gene lists read by software from the paper's tables and supplementary files (Rummagene). Names were converted to human gene symbols, whatever the organism studied; row order is not kept.

Column: jmg-2022-108946supp001.pdf-2-Gene
Genes (5): ATXN10 SPRY1 RASSF6 POMP CCDC80
